Paper: PMC7725872
Gene lists read by software from the paper's tables and supplementary files (Rummagene). Names were converted to human gene symbols, whatever the organism studied; row order is not kept.

Column: DataSheet_7.docx-1-Gene
Caption: Click here for additional data file
Genes (235): FOXO3, MAPK3, SOX2, JAK2, STAT5A, CMC2, PPIF, SDHB, CD44, ACVRL1, BAP1, HK2, EEF2K, PARP1, CDH3, TTF1, RPS6KA1, SLC16A4, DUSP4, RBFOX3, H2BW2, PRKCA, ERCC1, CDKN1B, ABL1, NFKB1, BECN1, SCD, SHC1, TIGAR, COPS5, TUBA1A, TSC1, HIF1A, EIF4G1, JAG1, DVL3, MCL1, ITGA2, LCK, GLS, PTK2, NOTCH3, PMS2, EIF4E, PKM, ADAR, CDH2, COL6A1, HSPA1A, STMN1, CXCR4, SERPINE1, CCNB1, NOTCH1, MSH2, YWHAB, ANXA1, RB1, YWHAE, ARAF, NRG1, BCL2L1, PDGFRB, IGF1R, WEE1, VHL, PCNA, GYS1, TWIST1, AR, ERBB3, TSC2, BBC3, NAPSA, BAK1, GLUD1, DPP4, EEF2, ACTB, SRC, SRSF1, BIRC2, RPS6, YWHAZ, ANXA7, PTEN, PLCG2, ESR1, EIF4A1, ERCC5, GAPDH, CDKN1A, MT-CO2, LDHA, RAF1, PIK3C2A, MKNK1, DIRAS3, VDAC1, TYRO3, HES1, CDK1, ATG7, PRKAR1A, SMAD1, PXN, PDK1, PYGM, IRF1, CDKN2A, HSBP1, XRCC1, TFAM, MYC, MIF, INPP4B, TGM2, PECAM1, CHEK1, PGR, ROCK1, PTPN11, GATA3, TP53, COG3, AXL, BCL2L11, JUN, XBP1, CD276, MAPT, PDCD1, MMP2, PRKAA1, ARID1A, SDHA, RAB25, MAPK9, IGFBP2, AKT1, AKT1S1, BCL2A1, CCND1, ATG3, MAPK8, IGFBP5, IRS1, NF2, CDH1, MTOR, FN1, H3-4, TP53BP1, NDUFB4, RHEB, FOSL1, UBAC1, ELK1, RPA2, SMAD4, BRAF, CTNNB1, SLC1A5, MET, ATR, CASP7, PIK3R1, PRKCD, KAT2A, ETS1, CAV1, RPTOR, ACACA, RICTOR, PLK1, SMAD3, VIM, KIT, PREX1, CASP3, VTCN1, YAP1, STAT3, BCL2, RAB11A, BAX, PARK7, SYK, BAD, ERCC4, EGFR, GAB2, MAP2K1, CCND3, MYH11, FASN, FOXM1, CDC25C, YBX1, ITGB1, ATM, PEA15, CD274, PRKCB, XIAP, RAD50, TFRC, BID, RAD51, H2AX, CCNE1, G6PD, ERRFI1, KRT19, BRD4, RBM15, ERBB2, L1CAM, E2F1, NDRG1, RPS6KB1, MDM2, NRAS, PDCD4, EIF4EBP1, CHEK2, XPA, MAPK14, MSH6, KDR, NR2F2, CLDN7, MYT1, MAP2K2

Column: DataSheet_7.docx-4-Gene
Caption: Click here for additional data file
Genes (40): PYGM, RICTOR, ERBB2, CCNE1, SLC1A5, DPP4, FN1, VIM, PRKCB, RAF1, RPA2, KIT, ABL1, TSC1, PARP1, XRCC1, AXL, CTNNB1, MAPK8, RPS6KA1, LCK, PRKCA, JAK2, PIK3R1, BRAF, SERPINE1, CAV1, H3-4, PLCG2, CD276, PRKCD, AR, COG3, EEF2K, PDCD1, CCNB1, ESR1, MIF, STAT5A, PPIF

Column: DataSheet_7.docx-4-Gene_1
Caption: Click here for additional data file
Genes (49): BRAF, STAT5A, EEF2K, CDK1, PKM, GLS, PIK3R1, ESR1, GYS1, PARP1, CCNB1, MAPK8, ERBB2, ACTB, CAV1, CD276, VIM, PRKCB, RICTOR, PRKCA, SLC1A5, MIF, JAK2, ABL1, FN1, AR, SERPINE1, PDCD1, MYH11, RBFOX3, AXL, PGR, XBP1, PLCG2, PIK3C2A, PPIF, TSC1, PLK1, LCK, BCL2L11, RPS6KA1, EGFR, MTOR, DPP4, CTNNB1, PYGM, RAB25, GATA3, PRKCD

Column: DataSheet_7.docx-5-Gene
Caption: Click here for additional data file
Genes (12): COL6A1, MAP2K1, CDKN2A, G6PD, COG3, VHL, TFAM, ITGA2, BAD, PEA15, MYH11, BIRC2

Column: DataSheet_7.docx-5-Gene_1
Caption: Click here for additional data file
Genes (6): ESR1, HSBP1, YAP1, MYH11, DPP4, CASP7

Column: DataSheet_7.docx-6-Gene
Caption: Click here for additional data file
Genes (36): RAF1, PGR, BCL2L11, PRKCB, EGFR, RBFOX3, PIK3R1, PYGM, JAK2, CAV1, BRAF, PRKCD, PARP1, VIM, MAPK8, NDRG1, PRKCA, ESR1, GYS1, EEF2K, FN1, AXL, STAT5A, MIF, MKNK1, ABL1, SERPINE1, PDCD1, PKM, SLC1A5, PLCG2, DPP4, CCNB1, LCK, H3-4, RICTOR

Column: DataSheet_7.docx-6-Gene_1
Caption: Click here for additional data file
Genes (20): NRAS, STAT3, PRKCD, AR, TTF1, E2F1, CDKN2A, PMS2, MET, SRC, PTEN, MAPK9, MAP2K2, MDM2, BBC3, PPIF, CXCR4, BCL2L1, CD276, CD44

Column: DataSheet_7.docx-7-Gene
Caption: Click here for additional data file
Genes (34): PDCD1, KIT, ARAF, ERCC5, TTF1, XIAP, EEF2K, FN1, PPIF, CCNB1, CD276, MAPK8, ABL1, COG3, ERBB2, PRKCB, CTNNB1, ARID1A, PTEN, JAK2, RPA2, PMS2, SERPINE1, ATM, BRD4, BRAF, PRKCD, LCK, ESR1, PRKCA, CDH1, RAF1, PYGM, STMN1

Column: DataSheet_7.docx-7-Gene_1
Caption: Click here for additional data file
Genes (10): PIK3C2A, CAV1, MIF, SERPINE1, PRKCA, EGFR, PARP1, DPP4, ABL1, VIM

Column: DataSheet_7.docx-8-Gene
Caption: Click here for additional data file
Genes (40): AR, NAPSA, FOXM1, NRG1, GATA3, EEF2K, SERPINE1, PDCD1, CTNNB1, CDKN1A, CAV1, BRAF, JAK2, CDK1, RICTOR, CCNE1, PRKCA, CCNB1, PYGM, PARP1, PIK3C2A, MAPK9, RPS6KA1, HK2, PRKCB, SHC1, MIF, PRKCD, BCL2L11, HES1, CD276, MAPK8, ABL1, FN1, SLC1A5, BECN1, RAF1, COG3, NOTCH3, DPP4

Column: DataSheet_7.docx-8-Gene_1
Caption: Click here for additional data file
Genes (12): TSC1, ABL1, PRKCA, YWHAZ, VIM, PRKAA1, H3-4, IRS1, PCNA, HK2, ERCC1, PTK2

Column: DataSheet_7.docx-11-Gene_Name
Caption: Click here for additional data file
Genes (126): CDC25C, COG3, SMAD1, FASN, CHEK2, MIF, STMN1, YAP1, PTEN, CHEK1, MCL1, CDH1, PARP1, WEE1, LDHA, BCL2, HK2, ACVRL1, AXL, PKM, PDCD1, CCNE1, JUN, SYK, SLC1A5, RAF1, MMP2, INPP4B, VIM, ANXA7, CXCR4, EIF4G1, EEF2, MYH11, GLS, CDKN2A, PCNA, PMS2, EGFR, PRKAA1, PGR, ATM, STAT5A, SRC, CD274, PEA15, PLK1, TP53BP1, STAT3, SHC1, NAPSA, YWHAZ, PIK3R1, MKNK1, FOXO3, NOTCH1, IRF1, IGF1R, ACACA, ADAR, XIAP, RPS6, XRCC1, PPIF, IRS1, EEF2K, CCND3, NDRG1, NR2F2, HES1, GAB2, GAPDH, EIF4A1, CLDN7, SOX2, JAK2, AR, NOTCH3, ESR1, RPS6KB1, IGFBP2, NRAS, ERBB3, ARID1A, TFRC, MAPK3, KRT19, DPP4, CD276, RPS6KA1, GYS1, PDCD4, ITGA2, EIF4E, DUSP4, ACTB, CDK1, CDKN1A, KIT, ITGB1, BRAF, FN1, MAPK14, LCK, PREX1, MSH2, MAP2K1, NRG1, ABL1, MSH6, TFAM, RAB25, G6PD, CDKN1B, ATG7, BCL2L11, DVL3, CDH3, CAV1, SDHA, ANXA1, PRKCA, CCNB1, EIF4EBP1, H2BW2, TSC1

Column: DataSheet_7.docx-11-Gene_Name_1
Caption: Click here for additional data file
Genes (116): CHEK2, TWIST1, XBP1, ERBB3, CHEK1, E2F1, RHEB, PRKCB, ETS1, PTK2, MYT1, ATR, H3-4, TUBA1A, DIRAS3, TYRO3, SCD, XPA, RAD51, RICTOR, ATG3, FOSL1, BID, PEA15, MAPK8, RAB11A, TP53, PIK3C2A, CASP7, AKT1S1, NFKB1, SDHB, SERPINE1, SRSF1, RB1, ERBB2, SMAD4, CCND1, YWHAB, PTPN11, L1CAM, SMAD3, CDH2, BAD, NF2, SRC, IGF1R, UBAC1, MAPK9, HIF1A, H2AX, TTF1, PDK1, HSBP1, VTCN1, IGFBP5, PRKCD, BBC3, BCL2L1, ARAF, GYS1, RBM15, PLCG2, MAP2K1, BECN1, GATA3, JAG1, KDR, HSPA1A, RAF1, RAD50, CTNNB1, MET, AKT1, ELK1, PRKAA1, PECAM1, MYC, PXN, MAP2K2, BAX, RPTOR, TGM2, NDUFB4, FOXM1, ROCK1, ATM, ERCC5, PRKAR1A, BIRC2, MAPK3, MDM2, MTOR, BRD4, VHL, SLC16A4, BAK1, EGFR, MAPK14, BCL2A1, ERCC1, COL6A1, BAP1, CASP3, MAPT, EIF4E, YWHAE, CDKN1B, BRAF, PYGM, KAT2A, ERRFI1, RPS6KB1, TSC2, RPS6, YBX1

Column: fonc-10-590755.nxml--Pair-wise_correlation_mRNA_protein
Caption: associated with prognosis, and found 13proteins/genes significantly associated with RFS in both analysis ( **Table 3**)  Intersection of messenger RNAs (mRNAs) and proteins significantly correlated to relapse free survival (RFS)Gene nameARCCNB1CCNE1DPP4KITLCKMIFPIK3R1PRKCAPRKCDRPS6KA1SLC1A5STAT5A
Genes (13): PRKCD, LCK, STAT5A, PRKCA, RPS6KA1, DPP4, CCNE1, MIF, SLC1A5, PIK3R1, AR, CCNB1, KIT
